Paper: PMC11249597
Source: Rummagene, which extracts columns of genes from supplementary tables. Genes are given as human symbols even where the study used another organism, and not in the table's order.

Column: 12094_2024_3408_MOESM2_ESM.docx-0-Gene
Genes (6): ACTB ACVR1C GAPDH NFAT5 SMC3 YWHAZ
